Paper: PMC4249945
Gene lists read by software from the paper's tables and supplementary files (Rummagene). Names were converted to human gene symbols, whatever the organism studied; row order is not kept.

Column: NIHMS636245-supplement-2.xlsx-Sheet_1-Unnamed_9
Caption: 56 de novo mutations in 27 of the 64 candidate genes (Table 1 and **Supplementary Data 1**)
Genes (61): SHANK3 PFKFB2 DSCAM PPM1D NUAK1 APBB1 TCF7L2 CTNNB1 CACNA1D CTTNBP2 UBR3 ZMYND11 PDHA1 WAC PRPF39 GRB14 TCF3 GRIN2B CHD8 PAX5 TUBGCP4 EEF1A2 ACHE RALGAPA1 DLL1 CSDE1 VCP GPRASP1 EPRS1 SETD5 GRM5 SYNGAP1 EIF2AK2 SMARCC2 TRIP12 NCKAP1 PPP2R5D TERF2 CHD2 PTEN TBL1XR1 CNOT3 WDR33 GATAD2B RO60 SLC6A1 BCL11A ATP1B1 ITGA5 EVL MYT1L STXBP1 ZMYM2 DYRK1A CHD1 TBR1 ADNP NRXN1 SETDB2 MED13L NFIA

Column: NIHMS636245-supplement-3.xlsx-Sheet1-Unnamed_1
Caption: identified seven novel CHD8 mutations, some presenting with phenotypes similar to those previously reported (**Supplementary Data 2**)
Genes (52): VCP MED13L TBL1XR1 BCL11A CACNA1D DYRK1A CHD1 UBR3 PFKFB2 NFIA NRXN1 CHD2 SLC6A1 EVL EEF1A2 SYNGAP1 WAC PPM1D CSDE1 EIF2AK2 PAX5 NUAK1 SETDB2 ADNP GRIN2B ZMYND11 CHD8 NCKAP1 TERF2 WDR33 DLL1 RALGAPA1 TCF7L2 TRIP12 SHANK3 CNOT3 CTNNB1 PPP2R5D GPRASP1 ACHE TUBGCP4 ATP1B1 GRM5 DSCAM PTEN CTTNBP2 RO60 TBR1 APBB1 SETD5 MYT1L EPRS1
